Paper: PMC8336885 (part 1 of 3)
Gene lists read by software from the paper's tables and supplementary files (Rummagene). Names were converted to human gene symbols, whatever the organism studied; row order is not kept.

Column: pone.0254205.s001.xlsx-Common-OVCAR3
Caption: (FDR q < 0.05; log2 fold change ≥ 1 or ≤ -1; “TOV21G” in **S1 Table**)  Differentially expressed genes associated with paclitaxel resistance in ovarian cancer cell lines.(XLSX)  Click here for additional data file
Genes (215): CXCL8, PLEKHH2, PGF, CHRNA9, IL7, AK5, NPW, ARFGEF3, MCAM, CTF1, DGKI, ME3, LZTS1, KIF5C, PGGHG, TAOK3, KRT81, CFAP44, EFHD1, FXYD6, WNT10A, PHLDB2, RUNX2, CLU, GALNT10, CCDC80, AK7, LMF1, PLA2G4A, SLC27A2, TNFSF15, CTHRC1, RHOU, SERPINE2, IGFBP4, SLC44A5, CRYBG2, FOXC1, EDIL3, STARD4, FZD8, NYNRIN, RNF43, GPC4, CA2, MCC, ATP10D, S1PR3, PEG10, GOT1, PLXDC2, GLDC, PTGS1, XDH, SLC1A1, SPARC, MAPK15, AXIN2, EDN1, OSBPL5, CAMK4, H1-3, PPP4R4, CFAP54, BGN, P3H2, IFIH1, PBX1, COL5A2, KMO, CXCL6, SEMA7A, SHC3, ATRNL1, BMERB1, ZNF239, SLC16A14, NKD1, CNTN4, GPR37, CAND2, CLDN6, SERPINA1, ITGA1, L1CAM, CPT1A, PPP1R14C, RYR1, NOSTRIN, PSMB9, PNMA6A, TP53INP1, NAV2, THRB, TNFRSF11B, TNNT2, PCDHAC2, FBN1, PLCL1, NR4A2, C14orf132, EGR1, PCDHB11, TTLL11, TERT, IRAK3, CSRNP3, DUSP4, GNG7, MFAP2, CEACAM1, NEBL, ABCB1, NRROS, SMAGP, GABRQ, MMP11, HAPLN4, RTN2, KCNS1, NEGR1, SPAG1, NMU, PDK4, TRIM2, GALNT12, APOL1, CPEB4, CX3CL1, LOX, NOG, CXCL3, ANKRD2, PDE4A, ZNF185, NAALADL2, NCALD, FRMD3, MRAS, PNCK, IL31RA, FHOD3, TM7SF2, KIF1A, PLCH1, PRPH, ZNF391, CASTOR1, SGK1, IQCN, SYT15B, IL6, OLFM2, COL8A1, ATP1B1, TMTC1, NLRC5, CADPS2, ASIC1, PLEKHG5, BCL11A, MPZL2, PRKAR1B, AOPEP, IFIT1, TTC39A, LRRC32, GALNT14, CAPG, GIPC3, ADCY5, RELN, BASP1, TNFRSF10D, NOXA1, PCDH20, FSTL1, CLMN, HRNR, TNFRSF25, TSPAN5, HAND2, SCARA3, SLITRK5, ANTXR2, MYO7A, CCN1, F2R, HHEX, EDA, DDN, RADX, OSBP2, CCM2L, DPYD, PPARG, PNPLA3, THBS1, GPNMB, NME4, DRC11, CXCL1, NRXN3, SKP2, ARHGAP24, CP, ARK2C, PPARGC1A, SPOCK1, SULT2B1, CLGN, LBH, ZNF233, SLC4A4, CLSTN2

Column: pone.0254205.s001.xlsx-Common-Unnamed_1
Genes (215): ASIC1, SULT2B1, GABRQ, ZNF185, OLFM2, PPARGC1A, EDN1, CADPS2, LOX, NAALADL2, STARD4, CLSTN2, MCC, DRC11, FRMD3, OSBP2, NAV2, LBH, CXCL8, CFAP54, CHRNA9, GPC4, EDA, PRKAR1B, KMO, PDE4A, PGF, PLA2G4A, KIF1A, AXIN2, ATRNL1, SYT15, PCDHAC2, PCDHB11, APOL1, PPARG, SHC3, BASP1, CTF1, GALNT10, AOPEP, PNCK, GLDC, CA2, SCARA3, TERT, PDK4, CXCL6, CP, PLXDC2, NR4A2, KRT81, H1-3, PLCH1, L1CAM, SLITRK5, MYO7A, PNMA6A, RADX, TNNT2, ZNF233, HRNR, SLC4A4, RNF43, TM7SF2, NRXN3, TNFRSF11B, XDH, CLDN6, CASTOR1, PNPLA3, MFAP2, FBN1, ARHGAP24, TRIM2, COL5A2, GALNT12, ARK2C, CAMK4, P3H2, GIPC3, MRAS, NPW, PSMB9, PLEKHG5, NMU, NOSTRIN, NOG, NRROS, CAPG, CCN1, NKD1, ZNF391, MAPK15, SEMA7A, PCDH20, ME3, LRRC32, MCAM, TP53INP1, EGR1, EDIL3, ATP1B1, PRPH, RHOU, CSRNP3, ZNF239, IQCN, DUSP4, IL7, CXCL3, RTN2, FSTL1, PPP1R14C, CXCL1, SLC44A5, PEG10, COL8A1, SGK1, CLU, SLC16A14, HAND2, S1PR3, CPEB4, EFHD1, THBS1, IFIT1, AK7, HHEX, ABCB1, TSPAN5, CPT1A, BCL11A, DGKI, BMERB1, SERPINA1, KCNS1, GALNT14, FZD8, CLGN, BGN, F2R, LMF1, GNG7, NEGR1, MPZL2, PLCL1, FXYD6, OSBPL5, SLC27A2, GOT1, CFAP44, DDN, AK5, SPARC, PHLDB2, NME4, CAND2, GPR37, TNFRSF10D, SLC1A1, CRYBG2, KIF5C, LZTS1, TTC39A, CEACAM1, PGGHG, TAOK3, GPNMB, CLMN, RYR1, DPYD, SERPINE2, FHOD3, TNFRSF25, NCALD, SKP2, TTLL11, CCDC80, CCM2L, ANTXR2, CTHRC1, HAPLN4, C14orf132, PPP4R4, PLEKHH2, ADCY5, CNTN4, TNFSF15, PTGS1, NEBL, TMTC1, IRAK3, ANKRD2, SMAGP, FOXC1, NOXA1, ARFGEF3, IGFBP4, RUNX2, IL31RA, IFIH1, NYNRIN, ATP10D, CX3CL1, SPOCK1, SPAG1, ITGA1, WNT10A, THRB, RELN, NLRC5, PBX1, MMP11, IL6

Column: pone.0254205.s001.xlsx-OVCAR3-ensembl_gene_id
Genes (2038): RAB42, LCMT2, KRT4, ITGB6, SRCIN1, ITPKA, SERPINE1, MAP1A, MICB, SPATA31H1, ATF3, SNX7, RPUSD1, SLC1A3, IFITM2, MYOM1, ODAD2, ZIC4, PAQR5, BTBD3, PLEKHD1, BGN, PLAUR, LAMB1, TLE4, PRDM6, MACC1, CDC25B, WDR37, NEURL1, ETV7, GALNT18, DLX3, ZNF488, FSTL1, TMCC3, TAPT1, SLC6A12, DHCR24, CLCNKB, PTPRD, BMP4, AKR1B1, ARPC4-TTLL3, DRC11, SMIM19, LMF1, AREG, P2RY6, HDHD5, ARMCX4, SOWAHC, RAPGEF3, KCNT1, ADM, JSRP1, IFI27L2, CRIM1, HOXD4, IDUA, S100A6, MUC15, TMPRSS13, CD44, FAT3, THSD4, RECK, TMEM108, HPDL, NAALADL2, RAB40B, TINAGL1, FHOD3, PRR16, TRIM67, LARP1B, LRRN2, LPAR3, IFRD1, TANC1, BACE2, AKAP6, GPALPP1, RUNX1T1, TSTD1, ABLIM2, MTMR10, SMTNL2, RUNX2, C1GALT1, MCAM, CPXM2, THRB, NOX4, FURIN, CORO1A, SOX9, C3orf52, BMP6, CCNA1, FUT3, CD109, PRKCG, TNF, HIF3A, PAQR8, PLCE1, PYCARD, FZD4, TRIM13, CDC42EP3, H2BC14, PROM2, SLC28A3, GLI3, TM7SF2, SEPTIN5, NDRG2, SLC26A2, FBXO4, GRIA4, PLIN5, KCNS3, STK17B, TCIM, CSRP2, SYNPO, RNASEH2B, ARMH4, PRNP, NBEA, GLIPR2, AMY1C, FOXF2, UNC80, RARB, DLX2, NKD1, ANKRD33B, ZNF177, LY75-CD302, HERC5, NPW, AK7, BLOC1S6, DNAJB13, KIFC3, SEC14L2, IQGAP2, KIT, PGGHG, COL4A6, NEXN, SLC7A5, ADPRHL1, TMEM100, LETM2, ETV5, SYT10, GABRA2, SMIM1, EHF, XDH, ADAMTS5, ARHGAP23, DIS3, SP8, ZNF506, RRAGD, LDAF1, HOXA3, RINL, ZNF608, PLA2G4A, ZNF253, PRKCA, LIAS, TSPAN7, C1RL, CYC1, KIF5C, TFDP1, HHEX, KLK5, ENO2, ATP2A3, TRPV6, LRRN4, CLMN, ZNF846, CA11, FAR2, IGF1R, NFASC, SLC26A7, ARG2, POFUT3, XAGE1B, PPARGC1A, KLHDC8A, SEMA3D, GPR156, FOXS1, UBXN10, ATAD3C, EPHB1, B3GNT9, GALNT7, CNKSR2, CCDC86, C22orf23, SGSM1, ARHGAP40, DLGAP3, GPM6B, ILDR2, LGR4, FN3K, PAPPA, TMEM178B, FAM131B, ZFPM2, BCAS4, SYTL2, RSL24D1, ILDR1, CASP1, ZNF233, HOXB3, PHLDB2, TNNC1, ZC2HC1A, C15orf62, MVP, MRFAP1, ABHD6, UBTD1, MYO15B, FBN1, ZNF385D, ATP10D, EFEMP1, SIAH3, SERP2, IL11RA, P4HA2, ATL1, SPSB4, ELMO1, ST8SIA1, LOC102723475, FLG, CABLES1, SLC16A5, IL7, VEPH1, MMP10, PLEKHH2, ARHGEF25, TRPC6, CPT1A, KCNJ11, CNN3, VCAN, FEZF1, KRT17, ACP7, LY75, KLF15, SYT7, PFKM, DDIT4L, SIRPA, NUFIP1, ABCA1, CXCL8, DGKA, IQCN, CHST3, ARHGAP22, LAT2, NNT, FXYD5, ELAVL2, LGI2, MFAP2, C14orf132, ZNF470, CALCRL, PCDH20, AQR, COL9A1, BDNF, PRKD3, SOCS3, FCGRT, SETBP1, SLC39A8, APBA1, RPS6KA2, UBASH3B, IFFO2, STAC, FLRT2, PPP4R4, CCNE2, HOXA9, DAXX, FSCN1, GMPR, EEF1AKMT1, ARL15, TRNP1, GPX4, MAN1A1, FRZB, A4GALT, ATP10A, ADAP2, BIVM, RASGRF2, TESK1, TERT, GPR87, NR3C1, LRP2, CD83, CSRNP3, STIM2, ITGA7, C1QTNF1, ASB9, SEMA3A, FOXC1, OGFRL1, ZNF860, PITX2, TP53INP1, NFE2, TTC39B, TRIM34, MTARC2, SEC14L6, PADI2, PPFIBP2, DEGS1, SCNN1G, MUC16, LRATD1, SPRY4, RNF180, CNTN4, HOXB4, ZNF493, CFAP74, SH3KBP1, NLGN3, CP, ATP11A, PCED1B, GRIN2A, NRXN1, IL18, H6PD, H3C11, OSMR, TNFSF15, GABRE, CNTN5, CD47, CHRNB2, IFNAR2, PLSCR1, LRP1B, CFAP91, GGT6, MEGF6, CD6, SLIT2, IL6ST, PLEKHH1, CCND1, PIK3IP1, HOXC10, LMBRD2, TOX2, TMC4, DUSP5, ARHGEF28, GRM1, FAM187A, MEGF10, AR, MAB21L4, EHHADH, MISO1, C1S, NECTIN3, NPAS2, STK10, LGALS14, VWA7, B3GALT1, PAG1, GRK3, SLITRK5, RIGI, ADAM12, SIK1, SYT12, ZNF726, NKAIN1, ZFP3, PPP1R16B, CCDC25, GHR, CAMKK1, NSUN6, SLC51A, VILL, IGF1, TENM1, SYTL4, CAVIN1, GFRA3, CDK14, MYEOV, ARHGAP31, ZNF697, STEAP2, PCDHGB6, AFF3, TRO, NHS, PPIL2, LRRC10B, NAAA, IDI1, CHODL, TMEM144, EDIL3, GLI1, NOSTRIN, CCDC183, ZNF354C, LGR6, ITGB3, G2E3, EFNB3, FBXO6, SCIN, LINGO1, TMEM59, COLEC12, VLDLR, D2HGDH, CARD6, EFCAB12, ANK2, EREG, CTTNBP2, NPNT, HYAL1, NUDT11, ESPN, HOXA4, TTYH2, CRACDL, CDYL2, CD40, IFIT1, IFT88, PABPC4L, SOWAHB, FAM107A, ZNF235, BARX2, PRPH, SOCS1, IFT70A, CADM2, ZDHHC15, PLCB4, PCID2, SVEP1, BCHE, TACR1, CELSR3, ARMC3, TIAM2, KCNH3, CH25H, PDE1A, PCDH10, PPM1E, ALDH6A1, KLRG2, ADAM22, TSLIG3B, CEP126, MYH15, PRICKLE2, GBP2, GPC1, PTGER4, ABCB6, KRT75, MPPED2, SHB, PRTFDC1, RELL2, HIC2, B4GALNT4, CLDN6, RAC2, RASGEF1B, FAM50B, TRIB1, GCNT3, DGKI, TRIM8, VIM, ZDHHC1, FADS3, NRP1, GABRQ, SULF2, PRR15L, PDE2A, ZIC5, AMN, LRG1, SDC2, EPGN, DOCK5, TMEM273, SMAD7, XAGE1A, SPOCK1, LILRB3, PHLDA3, MICALL1, SCN4B, VSTM2L, WNT10A, MAP7D2, CHAMP1, SPATA17, FDXR, NID2, MSRB2, APOL1, NR4A2, H4C15, FABP5, ATP6V0D2, ENTREP1, HIPK2, CWC22, SULT1A1, PCDHB2, HECW1, TMEM38A, TRIP6, CLCNKA, IFNLR1, TOX, CD69, MDGA1, XKRX, APOM, CNN2, ETS1, SOAT1, ZNF442, CCDC68, PSMB9, SERPINA1, EBPL, RAB11FIP4, TMC8, NDUFAF2, RCBTB1, IGFBP7, MMP24, CYP46A1, ALG10B, ZNF469, GNG7, USPL1, FAM114A1, NENF, ZDHHC3, STAT6, GCOM1, LRRC32, STXBP1, ZNF879, ARL5B, NCAM1, PLCH1, SPHK1, TNNI1, SLC44A5, APLN, PCDHAC2, SOX3, DYDC2, PPP2R5B, CARF, PRUNE2, IL6, COL17A1, BOC, CAND2, ZNF135, PLEKHA4, FAM181B, PARM1, RTN4RL1, ADAMTS13, ZNF792, OXGR1, COMMD6, NOL4, EXOSC1, DMRT1, SRGAP1, SERPINE2, CNIH2, EDARADD, ADD2, ASAP1, ULK2, CCDC122, FUT8, PLIN4, GALNT10, TRMT2A, HTR2C, MISP, RAB39B, SLC8A1, IGSF10, ALG11, PRR5L, NCCRP1, LAP3, RAC3, SLFN11, CPEB4, SNTB1, STING1, PHLDA2, WSCD2, COL5A2, RAB36, CHRNB1, LPCAT4, ABCA4, TRIB2, IRAK1, RIPOR2, MINDY4, NRIP3, CSPG4, ADGRG1, SMPD2, HR, GPR173, GFRA1, S100A14, DLC1, CCDC74A, SHISAL1, CYGB, PGF, ZNF365, PTX3, CDC42EP5, TMOD1, MEIS1, FAM110B, ANTXR2, ZNF280D, ADGRL3, ARFGEF3, HS3ST5, OLFM2, ATP6V1B1, ZBBX, KIAA0513, SCN8A, SLC25A28, LPCAT3, B3GALT2, DUSP4, NR1D1, ME2, PLAC8, HOXA2, MEX3B, LMTK1, RBM20, TMEM63C, AK5, GOLGA8B, LMO2, IL32, NCR3LG1, C22orf15, SCN3B, GALNT3, PDE7B, SLC31A2, COL1A2, COL7A1, GSTM2, SLC27A6, MME, IRS1, B3GALT5, SERPINB1, SLC2A6, LMAN2L, ZNF438, L1CAM, WDR1, KCNH7, PDE6A, HIVEP3, ABAT, LHFPL6, SEMA4G, SELENOP, PMEPA1, ATP7A, VPS36, KCNJ15, KREMEN1, COL6A1, IFITM10, PARP12, STEAP4, SYNE4, ZNF32, PDE11A, NIPSNAP2, LRRC75B, PARP4, GAGE12B, RPAP1, PLCL1, ZFP92, CAPG, CA8, IGSF11, MMD, BEGAIN, PDK4, DHRS3, SNCA, IFT70B, MFGE8, PIGB, NECTIN1, CEP85L, LRP12, OSTF1, PIGZ, FOXB1, COL21A1, NAV2, PMAIP1, HTRA1, POU4F1, ANOS1, SYNE3, LYPD8, THBS3, UBXN8, ARL11, MX2, MAP4K1, OLFML2B, TBC1D19, H4C11, PPFIBP1, VIT, SPG11, GALNT13, SORCS2, CTNND2, DOCK10, S1PR1, CALD1, MYH9, AQP3, SLC16A6, ADGRF4, GAA, ZNF793, EPHA6, HOXC13, PLEKHG4, QSOX1, XBP1, RILPL2, SYT13, RAB38, CTAGE15, DNAJC12, AOPEP, NIBAN1, FER1L5, PDS5B, RELL1, DNPH1, RASA3, CXXC4, NMU, MAML2, RTN4R, SLC16A14, PTP4A3, ACSL1, ALX1, MORN4, PCDHGB7, ANKRD45, C4orf54, KBTBD7, TRIM47, INPP1, TTL, NET1, ECE1, NPTXR, PPP1R14C, KIF26B, ANPEP, SLC2A10, ABCC6, RIPK2, PANX2, ZC3H6, FAT1, CYP4F11, H4C9, DUSP6, FOXR2, AFAP1L1, IL4R, MEIS3, TCF7, GATM, HMCN2, ZMAT1, PDZD4, NWD1, PLPPR3, ADGRF3, TSHZ1, IL20RA, ASPG, CHRNA9, SDK2, FREM2, WDR5B, KRT7, BIRC3, PI3, MACROD2, GAS7, CHST6, GCSAM, PDSS1, ALDH3B2, PHF11, VAV3, ZNF703, ATP2B2, TOR4A, DIP2C, HRNR, PARP10, RNF43, REM2, STIM1, FGF11, SEMA5B, ZMYM2, PPP1R1A, ADRB1, BMAL2, MAST1, BID, CHCHD10, MYLK2, KCNG1, RGS7, SRD5A1, LIMS3, DNAH1, COL6A2, ROR1, PTGER3, PITX1, SPMIP5, CHRD, PLIN2, CUL7, HHIPL1, SLC6A15, DNAAF19, RHBDL2, MYRF, C1QTNF12, F2RL1, DLL1, IKZF3, NEGR1, RIBC2, PER2, HYPK, IRF8, FSCN2, ADRB2, P2RX5, YBX2, GPR26, ZNF514, CNGB1, MAK16, PIR, MICU2, PDE4B, H3C4, COL11A1, BTBD19, THNSL1, CCN2, KCNMB3, EFNB2, GBP4, TNFRSF11B, AKAP11, KIAA1586, TRIM15, NLRP1, SHROOM4, DLL3, SLC17A7, PREX2, ZNF737, CRISPLD2, NEMP2, AS3MT, HLF, SELENOV, ERV3-1, POMP, MINDY3, HOXA6, TGIF2, SMAD3, FBXO48, CRYAB, BAIAP3, GPR153, MAP1LC3A, ABCB4, TMEM240, FST, EPDR1, ANGPTL4, EFHB, SELENBP1, ST8SIA4, MAGEC2, LBH, PIBF1, WNT11, NDFIP2, BOLA1, OSR1, RAB27A, FAM8A1, EGR1, ADD1, MZT1, EDNRA, EDA, APOE, TNNI3, DOCK3, PNMA2, SERPINB8, ITGA9, TMEM255A, SLC9A7, ESRRG, PIGM, KRT6A, CLMP, SLC48A1, LRP8, LRP3, CFH, EPS8L2, PYGB, GPNMB, KMO, CACNA2D3, PLLP, OBI1, TLL1, UNC5C, C8orf58, CFI, COG3, TSHR, BCAT1, IFITM3, KLK10, ZIC1, CARMIL2, P3H2, MYEF2, KCNB2, RAPGEFL1, DUSP19, FGFRL1, TRIB3, RASGRF1, APH1B, EPAS1, H2AC16, SLC12A2, GRK5, SLC27A2, ITGA2, EMILIN2, ZYX, LIPG, ACP3, RCOR2, HGH1, POPDC3, TGM5, SLC4A4, TTC34, IGSF3, PLCG2, PAN3, NRK, DENND3, TBC1D1, DOK7, CKLF-CMTM1, TEX13C, STIMATE-MUSTN1, HCN4, ATP1B1, ITM2C, NPM2, CPT1C, GANC, RMDN2, CLDN1, SYNM, SAXO2, MAGEC1, FAM89A, CRB2, MPZL2, MYO7A, INAVA, SPARC, GRID1, MTFR1, EPB41L2, RASSF10, PROCR, ISG20, COL8A1, KLHL35, MST1R, PRKAR1B, FAM135A, KCMF1, TMEM130, FN1, NME4, SPX, SEPTIN10, CLSTN3, TNFRSF25, GABRB2, CXCR4, SCN2B, ANO2, BEX1, SCEL, EPSTI1, SLITRK1, TMT1B, PHYHIPL, FOLR1, RAB25, PTGIS, SLC15A1, NPFFR2, GAS6, IFT38, GAGE2A, SCARA3, TCF4, RAB20, ELAVL3, KIF26A, PDE3A, XKR4, HFE, MERTK, KLHL28, CTSB, NRN1, GDF1, MMP14, ADAMTSL3, GOT1, GOLGA7B, DENND2A, CARD9, GJB2, TUBB4A, NPAS3, OSBPL6, PLTP, CCDC85A, CLDN23, SULT1A4, TMEM150C, QTGAL, KCNJ2, FOXL2, CEND1, SHC3, ADAM21, CXCL1, GRM7, C3orf18, TGFB1, TCEA3, BMERB1, MPV17L, MEGF11, COQ5, CLDN11, MYO16, ARHGEF6, TMC5, FAM78A, RTN2, MTHFR, KCNN1, SERTAD1, DKK1, CACNG8, ITPRIP, ITGA2B, NOXA1, ZNF736, FYN, SCN2A, KCNK2, F2R, LGALS9, SLC16A9, H3C10, PPARG, ARMCX1, DNAJC22, SLC12A8, HAS3, GDF15, RASL11B, RASAL1, DEF6, FRMD6, CCM2L, ZNF568, ST3GAL2, NID1, FGF2, SEMA5A, TTLL11, TENM4, RIMS2, EPB41L4B, POLR1D, BMPER, ZACN, WNT5B, TMEM266, IRAG1, CHRM3, ZNF556, LONRF3, PGM2, FOXI3, C1orf21, FCGBP, CABP7, F3, HSD11B1L, PEDS1-UBE2V1, PPP1R3F, VWA1, KCNK13, LIX1L, CHST4, PDLIM3, SPAG17, NAA50, HFM1, AJUBA, PTER, CTF1, SUSD4, ZNF573, FHL2, GAL3ST1, ZFP37, CLSTN2, MTARC1, SATB1, TSPAN5, NXN, TM4SF1, ZNF284, BEND4, SLC7A8, B4GALNT2, SOX6, LOC102723996, PSORS1C1, TNC, MCC, KRT80, SSC4D, TFPI2, CTNNAL1, MAFB, IL12A, PNCK, ANKRD29, SALL2, RBMS2, GREM1, TAOK3, CADPS, DAPK2, ALPL, ME3, TRERF1, C1QL1, ZNF93, GALC, SLC25A15, ADAM32, PPM1L, MYADM, CD59, STIP1, ITGA5, NAP1L2, IGFBP4, GNAO1, MLXIPL, GRIN2B, ANKRD22, SLC4A11, SLC22A17, CYP26A1, LCA5, CAV2, DKK3, HSD17B14, WNT6, IRAK3, MRFAP1L2, OTULINL, MTCL1, VEGFC, ARHGAP9, IQSEC2, TPT1, EFEMP2, RELN, MUC20, TNS1, WDR88, SH3RF3, MYO5C, SFTPD, SMIM43, HABP4, LITAF, CD4, TMEM106B, MAGEE1, DHRS2, ZNF429, TLE6, MTMR8, ADRA2A, SCN4A, CDHR1, RHOU, TGDS, IFI6, TMPRSS4, WWP1, HPN, FZD8, HRK, USF3, ARPP19, DUSP1, ZCCHC18, SLC1A1, MBP, SEMA7A, TLR1, SLC40A1, CLYBL, NME3, SLC3A2, GNB4, GLIS2, FLNA, CFAP54, MLKL, MED4, GLIPR1, STAT5B, NELL2, ITGA3, CPA4, ATXN1, KCNIP3, ZIC2, EHD2, OAS1, AMIGO2, EPHB6, FHAD1, SYT2, CD82, SKAP2, SMIM22, ARHGAP24, TMEM52, TCHH, IRX5, NKX1-2, ZNF512, CKMT1A, SEPTIN11, PEX6, RRAS2, HSF1, DNAAF4, MDFI, PLAGL1, PI15, ANKRD2, NCOA7, ARMCX2, ERMAP, BICC1, STMN3, SH3GL3, STX1B, GGTLC2, QPCT, AHRR, TRAM1L1, TPD52L1, LYPD1, SHF, HLA-DMA, POF1B, HAPLN4, CCDC3, CLGN, HSD17B8, SGK1, H2AC14, LIMCH1, HOXA5, FLT4, GRAMD1C, SCG3, LOX, CYP39A1, SERAC1, RB1, FZD2, MKX, LYRM9, ARRDC4, MAMDC2, RAB6B, FXYD6, CDC14A, LZTS1, A2ML1, SERPING1, MECOM, THBS1, ARK2C, LIPH, DLGAP1, SPRYD3, N4BP2L2, CITED2, CARD10, LAMP3, ARFGEF1, MMP17, KBTBD6, PRR29, PTPRR, CIZ1, HS3ST1, GAL, CPLX1, BAHCC1, ACO1, CA2, CNTN1, S100A4, CCDC146, PNO1, BRINP1, TXNIP, PCSK5, FXYD3, CTHRC1, FKBP10, PHLDA1, ERFE, SFN, ZFP82, CRISPLD1, GPC4, SORCS1, SHISA9, CPZ, MICAL2, CXCL6, IFIH1, SFR1, CEACAM1, CACNA2D1, EPHB3, CCDC40, KIF1A, WNT7B, RASGRP3, CASP7, OTUB2, NAP1L3, NAV3, GCHFR, TMTC1, IL15, GJA3, NSG1, SLC12A6, NTN4, PDK1, KRT23, KCNIP1, RAB29, B3GNT7, SPOCK2, MAOA, TGFA, CCDC107, CADPS2, HRH1, CMBL, EFHD1, RYR1, ENTPD2, ID3, SERPINB7, S100A16, PLEKHA2, LY6K, PLEKHS1, ZNF76, GALNT6, CCN1, STOX1, TP73, ITGB2, SELL, CX3CL1, USP49, MPP2, TLCD4, SETDB2, SYT11, ZFP14, CAMK2D, RAPGEF4, HSPB1, ELF4, PLAU, TTC28, DOCK11, SP5, DNMT3B, H4C3, CNTNAP1, BCAR3, VSTM1, RASSF2, LEF1, MPV17L2, DUSP9, NTNG1, TIMP3, TCN2, FNTA, TRAF1, NTN1, UXS1, KIF21B, MXRA5, PTTG1, ORAI3, TTLL1, SLC15A2, RASL11A, DTWD1, IER3, MRAS, BCL11A, ZP3, FAT4, WDR62, PCDHGA9, JPH1, STARD5, VGLL1, CCDC136, APOBEC3C, VWDE, SULT2B1, PNMA6A, LDHC, LGSN, NRCAM, RAB31, DPP4, MUC7, CWH43, PDE6B, KCNS1, INPPL1, ZCCHC4, UBL7, GCNT4, GDF6, FAM167A, ESCO2, CAMK1, CRABP1, MAP1B, CHGA, FILIP1, CKMT1B, JPH2, NCALD, DDIT4, TNFRSF12A, NR3C2, PTPRZ1, MGLL, MUC1, AXIN2, CCDC80, DRC7, ABTB2, CAMK4, DKK2, CRIP1, PGM5, GABBR1, CLDN3, TPM1, MAB21L3, RASA4B, DENND2D, FBLN2, ZNF391, CR2, CIB2, AFAP1L2, ZDHHC14, RYR2, ACTR6, KIAA0825, ZNF138, LRRC17, CLDN10, PRSS1, MSR1, EFHC2, PGBD4, STMND1, ATRNL1, CAMK1D, DNAAF11, MAPK15, RBMXL1, ALDH1A3, CAV1, PLXNA2, PTGS1, SLCO1A2, CD34, TMEM178A, PTGER2, COBL, PRKG2, GNAL, PLXDC2, CBX6, EBF3, ACTA2, DNAJA4, TMPRSS2, SPIRE2, CDH2, HCN2, SMAGP, FAM227B, PIK3AP1, SLCO4A1, COQ8A, SNTA1, WDR72, ZNF862, SGPP1, CCDC149, ZNF655, SH3TC1, RDH10, ATP6V0A1, SEMA3F, LIN28B, C1R, LRP1, KRT81, EEIG1, IL18R1, ERVMER34-1, GALNT5, SAMD15, SYT15B, ABCB1, ABHD13, LAMB3, GIPC3, HAND2, TGM1, ITGA1, ATF5, KCNAB2, TIGD1, GABBR2, CADM1, MR1, BOP1, CCDC88B, FAM181A, KCNH2, NKX2-1, WIPF3, PRSS2, FAS, ISL2, DYSF, ALDOC, SH2B2, MCUB, DHX58, GALNT12, TCF24, DISC1, NRXN3, MT1X, DRAM1, SEMA4A, TNS4, CCL2, MMP11, ENDOU, CRYBG2, IER5, STON2, C8orf34, ZIK1, ZNF485, GABRA3, WIPF1, GRHL3, ADAMTS3, MAPK13, SYBU, SHROOM1, VWA5B2, TNNT2, WNT3, CALU, PDGFB, DERL3, SRI, CMPK2, PINK1, RGS20, CLIP2, NRROS, KLK6, GALNT14, SERINC2, NOTUM, H1-3, DNAH10, PTGS2, BLNK, AQP5, TNFRSF10D, SYNPO2, EDN1, NUAK1, CPED1, MYCN, PCDHGB4, HSPA4L, PLEKHG5, RNASET2, PRAME, CLDN16, ZC3H7B, NOG, CAPN2, DDN, SARDH, PDZK1, RAB19, SOSTDC1, ALKAL2, INTS9, TBX20, PIANP, TRABD2A, UNC79, PTDSS1, STARD4, TNFRSF13C, PCDHB11, CFAP44, LAMA3, SLC52A3, FBXO2, DPYSL2, PLBD1, NOXO1, TLL2, CASTOR1, DGLUCY, NHSL2, RUNDC3A, ADCY5, TPBG, LAMC3, MFSD6L, CORO7, TCP11L2, ST3GAL1, RCAN2, TLR6, AIF1L, CCDC8, MLXIP, NOS1, PEG10, ADCY9, DNAH7, ENG, F2RL2, CFAP92, DBP, VCL, GPX1, SLC16A2, PDLIM7, DISP2, CXCL3, MYC, TUBB3, RAB6A, LOC124904411, PDZRN3, GATA6, VDR, HSD3B7, CCDC191, CLDN9, ZNF750, BIVM-ERCC5, PLEKHG4B, UPK3B, ST6GALNAC5, MT2A, ATP8B2, TUBB2A, NEXMIF, SMCO2, GOLGA8N, ADAMTS14, ENTPD3, FZD7, UNC13D, KLHL5, IGF2, IL17D, ABCG2, PCDHGC3, RNF223, GPR37, DUT, SLC38A6, EDEM3, NEBL, SOWAHA, TMT1A, RHOB, NIPAL2, NEK3, PDE4A, EPHX2, PDE3B, KYAT1, NLRC5, PAQR3, CHEK2, EFHC1, METRN, ITGB4, RSPH1, CELSR1, IRX3, DCDC1, COL15A1, ZNF596, FSD1L, PPP1R3G, MGST1, AEBP1, ABI3BP, CLU, ANXA3, TSPAN18, IL7R, CLMB, DMTN, TPPP3, FBN3, ADAMTS7, POLM, ASIC1, TRIM36, GTPBP4, RENBP, KCNV1, TRIM2, LGR5, CHST7, PCDHB3, TMEM92, DEPTOR, DTX1, SLC24A3, BTNL9, IGF2BP1, PCDHGA4, NOVA2, FRMD3, INHBB, S1PR3, CTSH, FZD6, ARSJ, RAB3B, SKP2, POLN, PTHLH, PBX1, CTNNA2, NGFR, SLC16A12, DDIT3, LCN10, ADAMTS8, SCNN1D, STON1, NECTIN4, ACTBL2, CTSV, OXCT1, INA, TNFAIP3, UNC5B, TMEM35B, ELOVL7, TCF7L1, ADGRF1, OSBPL7, PNPLA3, ZNF770, ZNF677, RIPPLY3, EXT1, CSF1, MYBL1, GSTA4, DHRS12, PTPRB, ZFP36L2, PLK3, TDRD5, KIAA1671, KANK4, ACAD11, KIF3C, OSBPL5, IRAK2, PHYH, SGCE, CYP2U1, MAP2K6, NYNRIN, CCT6B, C6orf89, FAM43A, TTC39A, INTS6, KBTBD11, NCEH1, TUBB2B, SEMA6D, COTL1, KATNBL1, ASPNAT, EPN3, GJA1, DPYD, TAFA5, HOXB13, SORBS1, PCDH19, PRSS35, ZC3H13, MTURN, TMEM86A, ECHDC3, DAB1, LYSMD1, ZNF239, GREB1L, SENP7, APOBEC3B, MROH6, LEKR1, AATF, FER1L6, EPHA1, CDKL2, ZCCHC12, SPAG1, SESN2, PTPRJ, STAT5A, MFSD2A, ZNF185, SERPINB5, SH2D5, BASP1, SPIRE1, RADX, KIAA1614, DMBX1, MFAP3L, PCCA, SLC26A4, SSX2B, YPEL1, KLF10, JPH3, TGM2, PXK, THAP8, HKDC1, TAP1, IL31RA, OSBP2, GLDC, HOXB2, SCNN1B, PCDH1, KHDRBS3, ABCA2, PRRT4, TAPBPL, PRXL2B, FBXO27, KCTD12, ACE, CHL1
